Paper: PMC5080331
Source: Rummagene, which extracts columns of genes from supplementary tables. Genes are given as human symbols even where the study used another organism, and not in the table's order.

Column: 13277_2016_Article_5144.nxml--Target_gene
Caption: yet been reported in insulinomas and acute lymphocytic leukemias where it is highly expressed [**1**]  Target genes of miR-204 validated in cancer cellsBCL-2Colon cancerNeuroblastomaGastric cancerBDNFCDC42CYCLIN D2EPHB2EZRINFOXC1FOXM1IGFBP5IL-11JAK2LC3BLncRNA HOTTIPMEIS1MCL-1MMP-9NUAK1PDEFBreast cancerPHOX2BRAB22ARUNX2SIRT1SIX1SAM68SLUGSOX4Squamous cell carcinomasTRKBTRPM3USP47XRN1
Genes (24): BDNF, CDC42, EPHB2, FOXC1, FOXM1, IGFBP5, IL11, JAK2, MAP1LC3B, MEIS1, MMP9, NTRK2, NUAK1, PHOX2B, RAB22A, RUNX2, SIRT1, SIX1, SNAI2, SOX4, SPDEF, TRPM3, USP47, XRN1
